Gene lists read by software from the paper's tables and supplementary files (Rummagene). Names were converted to human gene symbols, whatever the organism studied; row order is not kept.

Genes (18): JUN, BRCA2, VCAM1, IFNG, PIGR, MMP9, NFKB1, MYOD1, BCL2A1, ALOX5AP, IER3, CXCL8, SELE, VWF, IL10, CD40LG, CXCL5, BCL2
Column: 12859_2014_Article_386.nxml--Unnamed_3
Caption: the relevance categories described above, the 110 proteins identified in use case I include 5**2**  DbTF – target gene categorisationJUNIFNGIL10BCL2MALAT1MYOD1PIGRCXCL5VCAM1VWFIL8BCL2A1NFKB1IER3CD40LGSELEALOX5APMMP9BRCA2

Paper: PMC4279962
